Paper: PMC10655254
Source: Rummagene, which extracts columns of genes from supplementary tables. Genes are given as human symbols even where the study used another organism, and not in the table's order.

Column: 12920_2023_1732_MOESM1_ESM.xlsx-Indels_and_scores_table-Unnamed_10
Caption: Following publication of the original article [1], the authors reported errors in additional file **2**  Additional file 2: Table S1. Inframe-indels and pathogenicity predictions from tools used in this study
Genes (1814): IKBKG, HAX1, COL7A1, MUC22, NRXN1, ARIH1, COL18A1, EXT1, NCAPD3, AP5Z1, MSH2, CERS3, EGLN1, EIF5, MARS1, ZNF99, FDFT1, LRP5, HACE1, DGKK, ACTL6B, PLG, ZFPM2, P4HB, SLC35D2, SLC35B2, SLC2A1, FZD2, SMPD2, NPHS2, SCN3A, EP300, KIF21A, OR2L5, CELF3, RPGR, PROSER3, FUZ, NUTM2D, TBK1, FEZF2, NRG2, FOXG1, FOXO3B, PITX2, PDGFRA, PCCB, NACAD, PRAG1, WDR87, MRAS, SORCS2, SPECC1L, AP3B1, KAT6B, PANK2, RFXAP, SETBP1, MPZ, ORAI1, TSPYL6, TBCK, COL9A3, FRMD4A, ZCCHC2, ZNF888, RNF34, SETD2, BCL11A, LYST, CLN6, COQ6, AGPAT2, NCR1, MED12, FASLG, TEX13C, RLIM, ACTB, TRRAP, AASS, REV3L, CADM1, MN1, DNLZ, HOXA13, CALD1, ETFDH, TUBB2A, GRIA3, SSC5D, SLC34A1, ERCC2, MMP24, LEMD3, RAB3GAP2, PI4KA, ENG, PDX1, PIGC, PC, WDR62, KRT4, CLSTN2, PTCH1, CFH, NXN, STEEP1, XYLT1, KDM6B, TPD52, FRRS1L, NPIPB5, DDX54, KCNG4, STAT3, PAX2, FBN2, EXOC7, TRAP1, KCNMA1, ALPK1, TMC1, ARMH2, SOWAHB, EPB41L5, TICAM1, LRSAM1, PYGM, PINK1, CNNM2, ATRX, KRTAP5-5, MKS1, NYNRIN, BEST1, MLC1, ZNF469, ANK2, SLC19A3, CLCN1, KRTAP4-3, SALL1, HNRNPU, SPG11, GALT, CYP27B1, ERICH6, BTK, DLL1, GRWD1, MED15, USP26, KCNJ6, CDKN1C, ATXN3, ZNF367, ELAC2, NCOR2, CDHR1, FOXK2, MCOLN1, TSSK4, VWF, MYT1, IFT80, PKLR, GOLGA6A, MAGEC1, CEP83, SET, NONO, MEN1, TRPM2, MSH3, RET, PKD1, PUF60, EIF2AK4, CEBPA, CNGB1, PALM3, KEAP1, PRKAG2, MTHFR, ARHGDIA, SEZ6, NACA, GNB3, TXNDC15, SETD1B, RREB1, SMC1A, NUP88, MNX1, NR2E3, SREBF1, ALG13, RRAS, PTPN11, KCTD8, SRSF8, SCFD1, B4GAT1, NR2F1, POLR1E, HOXD8, DNAJC5, MMADHC, HNRNPK, PTK2, SUPT5H, ACAN, ATP1A3, CCDC137, ANLN, HIBCH, ZNF609, WRNIP1, YY1AP1, MYD88, CTNNA3, KMT2A, PAXIP1, MYH9, BOD1L1, KRT10, PARK7, ABI3BP, EIF4G3, ESPN, UBE3A, PLEKHG5, TSC22D1, RAB18, RANBP9, CRPPA, DLX2, SYT1, ZBTB18, SLC24A1, NEB, EZH2, SON, GNAI1, TGM6, SLC34A3, BCL6B, ZSWIM6, SGCE, BBS10, APC2, POR, SCN2A, PCSK1, ACTN4, PHOX2B, NANOS1, WNK1, KANSL1, PDHA1, DDX51, SLC1A1, PLEKHH2, SAMHD1, CHD9, UBE2A, FLT4, AFG3L2, OGFRL1, LZTR1, KRT5, CRH, NPHS1, SLC37A4, KLHL41, KAT6A, POLR1A, SERPINC1, VIPAS39, FAM111A, GUCY2D, LHCGR, DDHD1, RBM23, SALL4, TRIOBP, PPM1J, GDF15, LMX1B, TRPM4, SMAD4, GOT1, ITPR1, FOXE1, PTPRQ, MTOR, BRIP1, ATAD2, CEL, ATM, ELANE, ATP8B1, ANKRD63, CASKIN1, PRAM1, ALMS1, PHIP, TP53, BOLA3, MAK, ANKRD11, SOX3, TBL1XR1, SKOR2, ZNF503, GSE1, ASL, CENPB, SYNE2, BTD, FANCA, ZNF83, FLVCR2, TNNT2, PRDM12, HUWE1, HIVEP2, MCC, BBS4, GNAO1, FAM47A, BPTF, NBPF3, VPS13B, C9orf43, GPRASP2, CARMIL2, IRF5, PRDM16, GRIN1, RPE65, PKD2, USP24, KIF5A, PRPF6, DCX, COL6A3, OGFR, ACE, TUBGCP3, KANK1, DUSP28, WT1, HDAC8, GCK, TPP1, ELN, SLC22A5, ALK, KIFC3, PSAP, HEPACAM, COL4A4, MUC17, CUL4B, SH3TC2, REST, PHF8, TOPAZ1, SHH, FNBP4, CD7, NOTCH1, ACTN2, XPA, HRCT1, HOXB1, PRNP, TBX1, WDR45, MBD5, PLCH2, RYK, GLDC, SCN1A, CCDC157, CTNNB1, GSTO1, CD70, RTTN, ACTA1, RBM28, HTR2C, AARS2, TRAPPC4, GATA2, KIF7, TNS1, PRKCSH, PIK3R1, TNRC6B, SCYGR8, KRT6C, FA2H, CHRNG, SPRR1A, NFE2L3, LIAT1, HEXA, FIGLA, DLX6, BMP6, PAPPA, NR2F2, FOXP3, SHISAL1, NIPA1, PORCN, SRRM2, ZNRF2, CT47B1, PER3, TALDO1, MUC13, TUBGCP6, SCN4A, LMNA, HCN1, PSMA3, CLGN, MAZ, ADRM1, CPEB2, DNER, BARD1, MLH1, KCNJ2, MAP2K2, SCN9A, LHB, DMTF1, XKR8, SLC30A9, SLC52A2, PEX10, EDA, SFT2D3, SOX9, USP9X, ADAMTS13, KIF1A, GNL3L, FOXP2, BICD2, COL17A1, NPAT, CHST8, GPR39, AK5, MMAA, ALDH18A1, NAV1, SKIC2, EFCAB5, KRAS, CTRC, GREB1L, SNTB1, SOX11, POU3F2, KITLG, EBP, MYT1L, NCF2, GCDH, PCNX3, NHS, PKN2, LAS1L, TRPS1, EFTUD2, PRR27, PRKN, APOB, MPRIP, ITGB4, LDLR, MECP2, TCHH, DICER1, TAS2R60, COL4A5, LURAP1L, PHF6, TREX1, VEGFD, CHD3, PLA2G15, KRT6B, APOBR, NR5A1, OR2W3, G6PD, KCND3, SOS1, DUS1L, SLC16A2, VWA1, NEFH, POTEI, CPLANE1, SERPINA9, SDC3, XPC, IL1RN, PRKDC, POLD1, TSC1, GPC3, ABCA3, L1TD1, NCOA3, SLC25A24, RRM2B, PJVK, PARS2, DYNC2I1, AMT, CTSA, HDGFL1, KRTAP4-5, NGLY1, NANS, G6PC1, GSC, CNGB3, STK11, FBXL4, GBA1, FBXO2, OSBP2, HBG2, JMJD1C, PLOD1, RPS3, AP3B2, NALF1, SOX4, GAD1, MYCN, SLC30A10, TNFRSF1A, NUTM2A, SNAPC4, PABPN1, TCF3, KRTAP5-8, HOXD13, DYNC2H1, TGFBR2, GANAB, TP63, VPS13A, TBX22, CITED2, RHOXF2, ALDOB, CTDP1, TNFRSF11B, HNRNPA1, PCDHB2, SLC26A7, IVL, AKAP1, FAM117B, SIX1, NXPH4, CYP1B1, KDSR, SLC4A5, PRR12, CTNS, CEP162, MESP2, CAMK2B, MUC20, NSDHL, MYOM1, FGFR2, TANGO2, RPL29, POMT1, GXYLT1, NYX, GFM2, SMPD1, CHAMP1, COL2A1, B3GALT6, IQANK1, OTUD7A, TPM3, TPRX1, ZSCAN29, GBE1, FZD5, FLT1, MYH3, KRT76, FOXL2, PHLDA1, GIPC3, RPGRIP1L, LRRC43, GJB2, ARHGAP39, KCNV2, FADS6, SYNGR1, ABCD1, TRNT1, TMPRSS6, TBXAS1, NLRP6, SPTBN2, SLC12A4, AFG2A, SMO, GALNS, RAB11FIP5, MAP3K4, PDF, SIX5, KMT2E, GPSM2, AK9, AIP, ANKRD53, LRIT3, SLC4A1, TAOK2, ZNF787, GNE, CA9, ANKS3, OFD1, CDAN1, ETFB, RIMBP3, IRF2BP2, SERAC1, FN1, POM121C, EOMES, BLM, CASZ1, CHP1, DDX3X, ZFTRAF1, EVC, HELLS, CASQ2, LGI4, GLUL, DCAF8, RNF213, ALPL, ITGA2B, DES, HAVCR1, CLTC, CTBP1, TAF15, RAD51C, RMND1, CTNND2, LARP7, PPCS, RRAS2, SLC26A3, OLIG1, MAMLD1, GP1BA, F9, GGA3, NEK8, MAF, KMT2C, GLCCI1, CLPB, PRPF31, COL1A2, TCERG1, SCAPER, SLC25A46, COL11A2, PIK3R2, NECTIN1, METRN, INCENP, CLCN2, GOLIM4, CCDC34, FOXN1, DMXL1, RPTN, IGFL4, DSG2, VAPB, MMP17, IQSEC2, HNRNPA0, SLC9A1, SDHB, SF3A2, CNKSR2, RERE, ATN1, LUZP4, GIGYF2, EIF4G1, MEF2A, PPT1, RECQL4, HOXA1, CC2D2A, IYD, SEC63, LGMN, SOCS7, FKRP, GATA6, PHLPP1, BMPR1B, TUBB8, TEX55, USF3, PRDM6, EP400, PALLD, COL4A2, ITGA6, SHROOM4, TXNDC5, KMT2D, EBF3, DMKN, POLR1C, TRIO, TG, EBLN2, ARHGAP31, ABCA1, HSD11B2, CHD8, SBSN, PGK1, FLNA, LACC1, ZFHX3, EYA4, FOXD3, AVP, KRTAP1-3, TCF4, BRF1, DNAI1, PAK3, PDCD7, HEATR5A, MEX3C, VSIG10L2, MYO1A, DBX1, IST1, LMOD1, ITGA7, SLC6A8, OR2T12, SLC4A2, SOX1, RAB5C, EFNB1, ANKH, COL4A3, KRTAP4-6, MPV17, CEMIP, PRF1, STUB1, PHC1, MLYCD, FHL1, TCERG1L, COQ8B, PRG4, STK39, SPAST, TAS2R43, KRT83, LHX4, ARHGAP21, DNAH1, FAM90A1, ARMH4, SRCAP, AHDC1, ACIN1, COL10A1, JUP, APOL1, MGA, RPS19, SERPING1, NF1, GLMN, ATP2A2, AGO2, DONSON, ZC3H4, INTS8, ARID4B, ATP7A, DVL3, GZF1, PON2, PODXL, LCE4A, COQ8A, PSMB4, THRB, MAP3K1, AKAP7, GRIN2B, CYCS, ZIC5, NEFL, WNK4, SV2A, EIF2AK3, CARM1, TENT4B, KIT, HNF4A, NCOA6, ACADVL, SPRR5, ATP6AP2, SIN3A, EGR1, SIX3, BRD2, CTSF, HBA1, COL3A1, CTBS, DNAH5, TACC3, SFTPB, CRB1, COL4A6, PLP1, CPAP, KIF5C, LAMC2, THADA, ZNF300, CYP11A1, FAM161B, DENND5B, FGF5, WNT10B, FOXD1, DSP, RAC3, PDE6A, ALX4, MYL4, VSIG10, CREBBP, PAH, PRSS16, COQ4, UACA, SMC3, SPAG1, RAD21, RPTOR, SP9, FAM111B, TGFB2, KIF14, NRXN2, KMT5B, TOR1AIP1, FBXO33, SOBP, GRIA2, PTGS1, BMP15, TSC2, DCHS2, MICAL2, ARID1A, EMD, TBX18, GOSR2, ZNF519, MAST1, MAML3, CCER1, RUSC2, RAD50, NACC2, IRF2BPL, IFNGR2, ADNP, RYR1, SH3PXD2B, PEX1, KCNN2, IDS, CEBPZ, TNRC18, UBE3B, SLC26A2, ABCA13, CNDP1, HBA2, SLC38A8, DRD4, ONECUT2, PMS2, MAP7D1, CHRNE, RARS2, ADAMTS19, FLNB, MUC5AC, ARID1B, TTC8, BAP1, TUBA1A, FCGR1A, DSE, C1S, EYS, MAP2K1, TCF20, CPOX, CLN3, KCNN3, LONP1, ASCL1, RAI1, INF2, LDB3, ZNF408, THAP11, ARSB, ZIC1, TOPORS, TYK2, NAP1L3, JAGN1, RBM10, KDM6A, PCSK5, RPL11, ATP8B3, TAF4, ANKS6, PERCC1, PLA2G6, PEG3, CAPN3, TTN, SLC7A9, CDKN2A, GOLGA6L2, NUCLEOLIN, ZFYVE26, ESX1, GLB1, CACNA1H, VSX2, SCN10A, SLX4, AGTPBP1, TRPV4, GAA, SCARF1, ZEB1, ZNF444, DCAF8L2, CHD4, COMP, MEIS2, APRT, NBPF12, SUSD4, SPTAN1, CAV3, HRAS, AGK, FBRSL1, F8, TSPYL2, WDR26, PRDM8, FERMT1, KCNJ11, AR, RNF125, GNB1, UGT1A1, SCYGR4, CCDC39, POLRMT, IHH, ADIPOQ, BRCA2, PHOSPHO1, HES5, FOLH1, UBXN11, RAB44, ZNF7, ZNF526, SMG7, PCARE, SBDS, MLLT3, ADRA2B, ZMYM1, PIEZO2, PLIN5, SERPINA1, SMAD6, DNTTIP1, AASDH, ZFP36L2, FBXO38, RSPH9, ATP7B, GLA, OPA3, SLC40A1, F12, MOCS1, ICA1, PTGDR2, TMPPE, THAP1, MYO15B, TK2, PQBP1, CAMTA1, TMEM64, YARS2, FMN1, MYH7, GATA4, PHOX2A, FOXF2, GDF7, AVEN, SKI, RHO, BOC, EFNA3, JAK3, IRS1, HOXC13, WAS, NRAP, REC8, POU4F2, DNAH6, BBS12, ATXN7, MKI67, MMACHC, RP1L1, SHOX, AGBL5, IDUA, PLAA, EHMT1, AKAP9, KLHDC7B, PRPF8, TBX5, PRX, PSMC3IP, BBS5, BAG3, LAMA2, SPDL1, IGFALS, OLFM1, ANKRD17, C6orf15, FRMD7, ANTXRL, ZNF687, RARS1, MYO15A, OAT, ANKRD26, C19orf12, ARMCX4, LCAT, RRP36, PEX16, CACNA1G, FBXO11, HLA-DQA1, POMC, CDCP2, CACTIN, SYNJ1, PPP2CA, KLHL40, JCAD, ATOH8, KRT14, TGFBR1, PTPN23, AGL, PIEZO1, CSTF2T, SPTY2D1, PAX3, OPHN1, GOLGA6L10, POM121, ACADS, NIPBL, ADAMTS2, AIFM1, CASK, TRMU, SLC9A3, AVPR2, FBP1, KRTAP5-7, SYT15, TNNI2, CACNA1D, CEACAM21, MBTPS2, FBN1, CRYBA1, AKAP3, HMBS, ACADM, SLC39A14, DOK7, COL1A1, PCDH15, DHX34, MYH11, ATXN1, GLI2, SAMD1, OXA1L, DLGAP2, GOLGA6L7, ZBTB10, CNPY4, ASTN2, POC1B, CARD10, TYR, SLC45A2, ACOX1, JAG2, GABRQ, HOMEZ, MAU2, CUL7, NDRG1, KRT17, DIS3L2, LIG4, MTERF4, OCA2, NDUFS1, FREM2, BHLHE22, CALCRL, CAPN1, STXBP1, DMD, OR5AU1, KRT3, BMPR2, HYDIN, ZMYND11, MARCKS, SOX10, PDE6B, SGCD, DSG4, MYO5B, IL17RC, IFI27, IL17RA, ZIC3, GNAL, FH, SMAP1, ECEL1, VPS51, GLRX5, PDE5A, ANKLE1, HJV, GRIN2A, PASD1, GOLGA6L1, WIPF1, CASR, ENAH, FMN2, PCSK9, ANK3, MYH8, OPA1, ZNF292, TGM1, MSH6, POLG, TBP, KIZ, ROBO3, FANCE, BRCA1, SCAF1, PGAP1, NELFE, CNGA3, AMN, TSPOAP1, SERPINF1, SPTA1, NR1H4, CRYBG2, OR2T3, SEMA6B, SETX, GOLGA8S, HECW2, SMARCA2, GOLGA6L22, TRIP11, MAP3K7, AFF3, CLRN1, PGM3, OCRL, VRK1, TGFB1, VARS2, PDZD7, RNASEH2C, E2F4, SLC6A1, CYP21A2, ABCC8, ASXL3, TNFAIP2, LYRM7, GNPTG, ARSL, CDH1, NF2, TXNRD1, ATP6V1B2, HSD17B3, IMPDH1, NOM1, TOR1A, GARRE1, ABR, MC2R, RBPJL, EGFR, CYBB, BBS7, C21orf58, CRACD, SND1, QRICH2, EMX2, HEG1, SYNGAP1, ZEB2, MAP3K5, KRT6A, MUC5B, TRDN, HADHB, LPIN1, RB1, ZC3H3, POU4F1, HRG, OR8B12, DENND4B, RP2, CACNA1C, AKAP12, DDX11, PLIN4, DIAPH1, FANK1, SH3BP2, ZAN, FGFR1, STXBP2, GCM2, PNKD, DYSF, TRERF1, DNMT3A, SPRN, ZWINT, SLC35A2, CARS2, RAPSN, ACTC1, TBX4, CDK11A, OVGP1, SCYGR2, ODAD1, KIF11, SLC12A5, ARSA, EPPK1, CCDC61, SRRD, PRUNE2, IFT46, TPRN, POLE4, SPRR1B, NUP62, RBFOX1, ZRSR2, KRTAP21-2, CBLIF, GLI3, PCDHAC2, RYR2, LCA5, C19orf33, GNAS, EIF2B1, SLCO2A1, NOTCH3, THAP2, BRI3BP, DGAT1, SLC9A6, SNX27, MYBPC3, OR7C1, YY1, DEAF1, PIK3CA, TCIRG1, PIBF1, COL11A1, ERCC4, FKBP10, CLIC1, TBCE, SLC26A4, AGA, CEP68, CPS1, MAML2, SNAP25, TUBB8B, CNOT3, ANKRD40, EGF, ASAH1, CFTR, TENT5A, OR2T34, GOT2, NTN1, POLH, PHKA2, DNAH11, TNRC6A, ZNF407, FZD4, PHKB, IGSF1, ADGRV1, HPS4, DRAM2, MID1, ARL9, IFT172, SHANK3, IFNGR1, RETREG2, ACVRL1, PCGF6, PNKP, THUMPD2, KRTAP5-10, PRDM2, RNASET2, CUL9, SLAIN1, SRD5A2, NBAS, VILL, SMARCA4, ZIC2, ALDH3A2, DSPP, AGXT, RUNX1, FANCC, ENO3, ATL1, TNFRSF13B, TPM2, ATP13A2, RTEL1, CYP2D6, BMPR1A, CEP85L, DGKD, GDF6, PHEX, SLCO2B1, DNA2, HCN2, BRAF, MUC3A, SELENON, WWC1, NPHP3, RUNX2, TNFRSF11A, RPL14, PLAC9, TNNI3, TMEM67, COG5, OTULIN, HRC, CYB5R3, RLBP1, SFI1, PELP1, GABBR2, NFAT5, CLSPN, MFSD2A, ZNF462, DRC1, B9D1, SERPINF2, CLN8, GDF1, TDRD6, TMEM229A, CHM, LAG3, MTR, TMEM184A, RORB, NOP2, DKC1, IL1RAPL1, ATP2C2, KRT16, ARID3B, PIGA, MADCAM1, TRAF3IP2, UNC13D, PAX6, KCNQ4, KMT2B, PALM2AKAP2, CBL, SYSRN, KCNH2, PNPLA1, ACD, NPM1, ZNF814, C1QBP, NUP42, MUC6, THSD7A, BLOC1S3, PEPD, TBR1, PLCZ1, AFF2, RPS6KA3, UMOD, PEAR1, PRMT7, PURA, ADORA2B, NCOR1, VEZF1, ADPRS, LRRC46, IFITM5, CELSR1, IER5L, GARS1, ERF, GJA1, TMEM271, WIPF3, LTBP3, TTR, ADAM29, CACNA1F, CELSR2, TCOF1, WFS1, SPTBN4, GSPT1, VHL, KCNQ3, AMELX, GFM1, GJB3, IQSEC1, YEATS2, SIPA1L3, FAM43B, HNRNPDL, AUTS2, NRAS, AICDA, PRRT1B, TSEN2, SPTLC2, KCNQ1, SLC6A18, DACH1, UTP23, CDRT4, CNNM4, APBB1IP, CBX4, MMP9, DYNC1H1, GOLGA2, MITF, SMARCB1, PPL, TYMP, HSPD1, PRPH2, RBMXL3, KRTAP10-1, COL5A1, GPBAR1, KPTN, FSCB, GJB1, FOXC1, GNL3, C20orf144, RBM19, GPRC6A, TWIST2, FASTKD3, CNBD1, HOGA1, FBXW4, ATMIN, CD36, LMOD3, MAGEF1, CKAP4, SLC12A2, PPM1E, ALDH5A1, FOXF1, BMP2K, SLC17A5, APC, FANCG, POLQ, G6PC3, PCCA, BCOR, MBOAT7, MAGED2, KCTD1, MTM1, NUMBL, OR4E1, ACP5, TPO, DHCR7, NSD1, LATS2, TWIST1, KRT2, MAGEA4, KCNQ2, GNA11, RAD51D, PANX1, CTC1, EVC2, ETFA, AXIN2, GGN, ALG6, YBX3, TBC1D10B, SLC25A15, CHMP6, SYN2, FLII, MAP7, MCM2, NDUFA10, IL21R, ATG9B, NADK, CEP290, LRIG3, KRTAP4-7, KDM5B, HSPBP1, ACAT1, USH2A, GFAP, PDP1, PCNT, CIBAR1, GM2A, TMEM107, NEDD4L, PEX7, AMOT, CCM2L, CRYBA4, KLF18, REXO1, NFATC4, TBX6, PPFIBP2, MUC16, SRP54, HNF1A, DYRK1A, SHANK2, MAGI2, IRAK3, MUC4, PDE3A, SEC24D, MC1R, REN, COL6A1, FLAD1, HEXB, SCN5A, POU3F3, LRPPRC, SMARCC2, CDH23, SMAD3, AGAP3, PRKD1, PTPN14, HTT, LOXHD1, MBD2, ASXL1, ZBED3, NRG3, HCCS, TUBB, OTOF, DCPS, RPL35A, FLCN, AK1, SOS2, BHLHA9, CAPNS1, MYLK, PTCHD1, ATXN2, FAAP20, SURF1, DOP1A, CRLF1, ARID3A, FUS, RADIL, DDX59, ZNF233, PALB2, SETD5, GOLGA8O, IL2RB, DNM1, POLR2A, ARX, BFSP2, SELPLG, DDX10, SGPL1, PCLO, CD40, SPG7, DEPDC5, POLR3B, ELP5, SETSIP, HTATIP2, HSPA9, ABCA4, MICAL3, SYNM, NOTCH4, SMARCAL1, KRT1, OR2A7, SDHD, HSPB1, UBR1, FAT4, CHD7, SPINK5, HARS1, MUC7, CYP17A1, KLF4, TAF1, MYO7A, ALG11, ABCG1, ZNF384, FANCD2, ZDHHC9, CDC42EP1, HNF1B, CHD2, MAGI1, CTSD, FKBP14, EPHX2, TCEAL6, COL6A2, RAX2, IGF1R, FLNC, PDGFRB, CAVIN4, CILK1, PKN1, ARHGAP6, NPIPB15, LRRC39, CLIC6, PTEN, MMAB, CACNA1A, BTBD2, GOLGB1, MUC12, YARS1, ZG16, MUTYH, MMUT, LAMA5, TRPM7, LAMA1, CREB3L1, BRPF1, SACK1D, APOE, POGZ, ARHGEF18, SCYGR7, TOGARAM2, PITPNM2, HBB, SIK1, TPM1, ABCC6, KATNAL2, KRTAP5-9, PCDH12, OR52D1, WASHC1, PCDH19

Column: 12920_2023_1732_MOESM1_ESM.xlsx-Indels_and_scores_table-Unnamed_11
Genes (1814): KCNQ1, KIF1A, LAS1L, ATP7A, MYBPC3, OPHN1, SLC12A4, PTCH1, PTPN11, BCL11A, CACNA1H, PHKA2, DNA2, MBTPS2, BAG3, SCN9A, ADAMTS2, JUP, CHAMP1, FNBP4, SPTAN1, ATP13A2, TPRN, TNFRSF11A, ERCC2, CARM1, TAF15, PRNP, DNAI1, CRH, CRPPA, HEG1, PTPN14, SLC12A5, PJVK, AKAP12, ARID4B, CCDC61, HSPD1, MUC6, NBPF12, RAD51D, CNNM4, RPS19, DYNC2I1, HBB, TMPPE, RBMXL3, PORCN, CREB3L1, ANK3, RAB5C, RNASEH2C, REN, HIVEP2, TRAPPC4, SMARCA2, RSPH9, SPTBN2, GBA1, CNKSR2, SERPINA9, GJB2, ETFB, PHC1, BOC, KRTAP5-8, STXBP1, ZSCAN29, SLC26A3, FHL1, VIPAS39, MAGI1, CARS2, KIF5A, ZNF407, CDHR1, SHROOM4, SLC35B2, DNAH1, KIF11, PCDH19, NCAPD3, FOXK2, COL6A2, RARS2, POU4F2, NF1, KRT2, G6PD, DYRK1A, CEBPZ, TPM1, TCF20, PNKP, FKBP10, OSBP2, GAD1, GLCCI1, DEPDC5, HNRNPA1, ACTB, ZNF687, MUC12, COL17A1, LTBP3, ADRA2B, BTK, TCIRG1, UACA, OPA3, XPC, TPRX1, WNT10B, ZNF609, ACE, GNB1, SETD2, PLCZ1, TOPORS, TPD52, BMPR2, RP1L1, FASTKD3, VPS13A, CEL, ABI3BP, SYNGR1, KRT83, CACNA1F, TYR, ATG9B, FZD5, PYGM, FERMT1, UTP23, IGF1R, EVC, PAX3, SLC25A24, CLIC6, CTNNB1, COL6A1, RPS3, PNKD, DES, LUZP4, LIAT1, SLX4, SYNJ1, PRAG1, FSCB, PMS2, KCNH2, KCTD1, BEST1, SNAP25, HAX1, THADA, ARID3B, YEATS2, ANTXRL, TAF4, CCDC157, BBS5, FADS6, HNRNPA0, TGFBR1, TRRAP, LRRC39, SLC39A14, COL4A6, PCCA, DCX, CILK1, NOTCH1, CPS1, POR, INTS8, ZFPM2, COQ8A, DDX54, GOT2, SGPL1, EHMT1, CARD10, NR2F2, PLA2G6, PKN1, KMT2C, TENT5A, MYO1A, GSC, DVL3, TMC1, ARMCX4, RAPSN, TGFB1, ACTC1, LDB3, ALPK1, EBLN2, OR4E1, TCHH, PARK7, ABCG1, LMNA, HACE1, HBA1, GREB1L, MADCAM1, NDUFS1, USH2A, SOCS7, SOS1, CACNA1D, VPS51, TBX5, YARS1, TSPYL2, FAM111B, ZIC1, AGK, TRPM7, PIEZO1, TSPOAP1, DICER1, TXNDC5, CITED2, PIEZO2, SNTB1, EFNB1, PSMA3, KCNMA1, GRIA2, FAM43B, LATS2, FAM111A, TK2, XKR8, NEFL, GLDC, JAK3, KRTAP5-10, HECW2, FMN1, DNAJC5, SETX, TPM3, ZNF787, PCNT, LAMC2, BFSP2, ACP5, GANAB, ZNF367, PDE6B, MAGED2, SALL4, NRG3, IQSEC2, RBM23, GABBR2, ZFP36L2, IVL, NXN, GFM2, PRRT1B, SLC9A6, SLCO2B1, NUCLEOLIN, LGMN, AVEN, HES5, CHMP6, ARX, ARHGAP21, PDP1, LYRM7, DEAF1, ANKRD17, GSPT1, FLCN, THUMPD2, PRUNE2, PELP1, MLLT3, UBXN11, DDX51, SLCO2A1, NR2E3, CAMK2B, UNC13D, ATAD2, ATRX, PLAC9, GARRE1, TBX4, COL4A2, CTSD, EOMES, TENT4B, HCCS, THAP1, ACVRL1, KRT6A, GP1BA, ATP7B, WRNIP1, ZIC2, FASLG, SLC17A5, MAGEC1, PTGS1, PDF, B9D1, ARSL, IDUA, TBX18, EZH2, RPL29, TNNI3, APBB1IP, SSC5D, SRCAP, GAA, CPOX, GOLGA8S, CASK, COL7A1, KRT17, NR1H4, MC2R, FRMD7, CNGB3, KRTAP4-7, AMOT, SCAF1, MAML2, PARS2, PHOX2A, MARCKS, RPS6KA3, CA9, FAM90A1, PIK3CA, ZMYM1, AXIN2, PHIP, ZFYVE26, ZNF292, BAP1, ASCL1, ZAN, CEACAM21, SHOX, KRT4, TPM2, CD36, YY1AP1, CHRNG, IFITM5, GOLGA6L2, DIS3L2, THRB, BRI3BP, CLN3, RLIM, KAT6B, KEAP1, CTNND2, CCDC34, GFAP, KCND3, IHH, PRKAG2, ACTA1, RUNX2, GNL3L, ANKS3, SLC35D2, PHF8, TMEM229A, LRPPRC, PINK1, PEAR1, SH3PXD2B, DRC1, NLRP6, SPINK5, GNAL, CACNA1C, RBM19, GPRASP2, IGSF1, GJB3, TNS1, NANS, TAOK2, RPGRIP1L, MYT1L, FOXP2, PALB2, SYNM, GIGYF2, SLC38A8, SOX4, SHANK2, ZNF83, TWIST1, FUZ, ABCC8, TMPRSS6, NUP88, PITX2, PERCC1, KRT6B, ALG11, CTNNA3, PRDM16, STK11, ATXN1, OLFM1, SBSN, GFM1, TSEN2, DBX1, DHX34, ITGB4, PKN2, FUS, TP63, MYOM1, PAPPA, TNFRSF11B, ARMH4, CIBAR1, IST1, ZIC3, RP2, PPCS, NFE2L3, MMP17, VEGFD, GNA11, FOXF2, SUSD4, LCAT, DRD4, DGKD, NPIPB15, IL17RC, TRPM4, PEX7, ANKRD53, GPRC6A, FOLH1, OR2T3, IFNGR1, PTPRQ, PQBP1, NCOR1, PKLR, MAP7D1, FOXD1, MLH1, NRG2, RUSC2, FBXO2, TBC1D10B, ZFTRAF1, PRF1, FRRS1L, GLI3, TGM6, AVPR2, ZBTB18, PAXIP1, TMEM64, CSTF2T, ELP5, PRR27, MN1, PRKDC, AFF2, MC1R, CNGA3, CFTR, EPPK1, SPDL1, MUC20, CADM1, NBAS, RPE65, CBX4, ONECUT2, PPFIBP2, CDRT4, POTEI, FANCA, FANK1, AIFM1, CPLANE1, WNK1, STEEP1, C19orf12, POU3F3, MED12, BLM, PUF60, MYO15B, LOC647264, LMOD3, SHANK3, INF2, AK1, BRIP1, FOXD3, KMT5B, JMJD1C, SRP54, MFSD2A, SLC26A2, CDK11A, TOR1AIP1, FGFR1, SERPINF2, MED15, EYS, NF2, PLP1, FH, TUBB8B, RERE, LIG4, GDF6, BOLA3, ADAMTS13, TBCK, HSD17B3, SPTBN4, POLE4, ZNF519, ANKRD11, TEX13C, EMX2, XYLT1, TBP, SFT2D3, PRAM1, SPTA1, FAM161B, SLC26A7, IRS1, PLEKHH2, SDHB, HAVCR1, SERPING1, DYSF, VARS2, CRYBA1, MAMLD1, PALM3, GUCY2D, SLC30A10, MICAL2, MMUT, FDFT1, IFT80, MYH7, AP3B1, HNF4A, LRP5, NRAP, VSIG10, POLR1E, LYST, GOLGB1, CASR, ZNF814, LGI4, CUL7, FCGR1A, HRG, FLNC, AHDC1, ITGA2B, SEMA6B, CAV3, ADPRS, PLAA, SLC12A2, SLC34A1, CREBBP, EIF5, WDR26, PDCD7, CRB1, HNF1A, MUC5B, ERICH6, MAP7, BICD2, FGF5, SCFD1, GGA3, MTR, FOXE1, MUC7, PANK2, CASQ2, SLC4A2, ALPL, ACADVL, HNRNPU, ESPN, SOX10, SLC19A3, TALDO1, PRDM6, MAGEF1, MAF, SF3A2, RIMBP3, PLG, OR2W3, MUC16, GLA, MSH6, MYH11, KLHL41, CBLIF, ZNF233, GNAI1, DYNC2H1, NCOA3, KCNJ11, SETBP1, ZNF888, SGCE, KRT1, FBXO33, KIFC3, ADORA2B, FZD2, HOXC13, COL1A1, NRAS, DLL1, KRTAP10-1, ZIC5, FAT4, PGAP1, CLTC, IMPDH1, CYBB, POM121C, TOPAZ1, MAP3K7, RAB11FIP5, EPB41L5, GGN, TRIP11, OAT, GNE, DNMT3A, TBXAS1, UBE2A, ATXN3, GABRQ, NAP1L3, KCNJ6, AGXT, TSC2, ALDH5A1, ZBED3, PRSS16, PLOD1, MYH9, BBS10, NELFE, NFAT5, AK5, SLC24A1, DCPS, SYSRN, SLC4A1, SLC4A5, ALDH3A2, DDX10, RECQL4, ACOX1, PCDHB2, NYX, C1S, LRIT3, SMPD1, BTBD2, TSSK4, TNFRSF13B, FN1, MKI67, CHD8, CALCRL, ZNF526, PCSK9, SCN1A, FBXW4, ALG13, PHLPP1, SNX27, FBP1, WDR45, ZEB1, AP3B2, SELPLG, GM2A, SOX9, REXO1, STUB1, FKRP, SMAD4, COL18A1, CEP68, CT47B1, TUBA1A, EBF3, CTRC, RNASET2, SMO, RAB18, CRYBA4, STAT3, LCA5, F9, SHISAL1, DMKN, KPTN, BARD1, RPL14, ICA1, HSD11B2, BRCA1, KRTAP5-5, VWA1, AIP, C9orf43, GCDH, SERPINA1, SLC2A1, ROBO3, ZCCHC2, BMP6, OR2L5, SLC9A3, ADAMTS19, NALF1, AGTPBP1, YBX3, RETREG2, OR2T34, ZNF7, RYR2, ANKH, DMD, THSD7A, EFTUD2, PROSER3, CAPNS1, SIPA1L3, ODAD1, ARSB, GZF1, IL1RAPL1, CYP2D6, FKBP14, SLC22A5, KCNV2, PAX6, PALM2AKAP2, SOS2, F8, GATA4, FBXO38, GNL3, ATN1, FOXL2, PON2, PRDM8, KRT76, CNNM2, CLN8, NIPBL, FBRSL1, FEZF2, HCN1, MAP3K1, CYP11A1, HSPB1, PAX2, MPV17, TNFRSF1A, SOX3, TRIOBP, PRKCSH, POLG, TAF1, TTR, EIF2AK4, ATXN7, YARS2, ZDHHC9, HLA-DQA1, RBM10, SPECC1L, VILL, HTR2C, HTATIP2, AGL, CARMIL2, WIPF1, GPBAR1, GRIN2A, NGLY1, POMT1, RTEL1, TBX6, MYL4, MRAS, MTOR, CNDP1, NCOR2, B4GAT1, SNAPC4, SALL1, SPRR5, AASDH, PGK1, LAMA1, UBE3B, PSAP, MAP2K1, IFT46, DONSON, JAG2, NEDD4L, ZNF462, CEP85L, POLR1C, ANKRD63, IER5L, SMAP1, NOTCH3, CHP1, RPL11, WAS, RPTN, NPHS2, SMARCB1, KRTAP4-3, DIAPH1, CYP27B1, KRTAP21-2, PAH, CLRN1, VPS13B, SOX11, CC2D2A, OR52D1, FLII, GLB1, ABCD1, ZG16, DNTTIP1, SCN2A, IRF2BPL, MAZ, CLCN1, ARHGDIA, SPTLC2, ABR, LHB, MYH3, MEF2A, PKD2, APOE, METRN, GALNS, EIF2B1, SAMHD1, FBXL4, L1TD1, LOXHD1, RET, CACNA1A, PIK3R1, LACC1, GSTO1, ABCA13, FLAD1, VWF, SND1, PRKN, CELF3, PIGA, KATNAL2, POC1B, TSC1, CLN6, MICAL3, SDC3, GNB3, ALDH18A1, GBE1, TCERG1, KRTAP1-3, DDX59, TUBB, KLF18, RORB, PHOSPHO1, SIK1, MID1, NADK, CYP1B1, AR, BMP2K, UBE3A, PI4KA, SOWAHB, DOK7, PCLO, ARIH1, KIF5C, TNRC18, BCOR, KCNN2, ASXL3, BRAF, PRR12, RUNX1, PHKB, BHLHE22, DSPP, VEZF1, GNAS, SYN2, TXNRD1, ARID1B, CLSPN, TRIO, TMEM107, COL11A1, APOL1, TYMP, KRAS, TSPYL6, HOXB1, PDZD7, ADRM1, FLVCR2, EGR1, NXPH4, EBP, ELN, PGM3, PHF6, QRICH2, TCERG1L, SMC1A, GCK, ZC3H3, ABCA4, GRWD1, IRAK3, KRT3, FOXF1, SYNGAP1, IGFL4, PABPN1, GNAO1, GPC3, ZC3H4, GOLGA6A, MYCN, MBD5, WDR62, PLA2G15, COL11A2, PDGFRB, CFH, SLC7A9, CNPY4, KIF14, EIF4G3, RMND1, ACIN1, NSDHL, SLC45A2, PRPF6, PC, COL6A3, HEATR5A, GRIA3, PNPLA1, ATXN2, PCNX3, NHS, APOBR, CACTIN, CLPB, SV2A, SMAD3, AKAP9, SFTPB, NEK8, CUL4B, PLIN5, PPL, MUC22, PTGDR2, ALG6, EP300, IFT172, WIPF3, ARL9, CTSF, APC2, HEXB, WT1, PDE3A, HNRNPDL, KLHL40, OR2T12, SMAD6, CYP17A1, NSD1, HEPACAM, C6orf15, MTERF4, KRT5, HOGA1, KMT2E, ATP1A3, KRT6C, COL4A4, SUPT5H, AFG3L2, HEXA, TDRD6, LHX4, GOLGA8O, SET, MECP2, PHEX, WDR87, FANCE, POLR1A, BBS12, PDGFRA, DGKK, FOXP3, BLOC1S3, OCRL, GPSM2, DOP1A, ADIPOQ, MAML3, DCAF8, RRP36, ERF, KIZ, GJA1, IFNGR2, SORCS2, KMT2B, THAP11, EXT1, FOXN1, GARS1, SPAG1, SLC30A9, USP26, CEP290, ACAT1, IRF2BP2, SCYGR4, CDCP2, ALDOB, COMP, ATP8B1, LPIN1, NTN1, TOR1A, COL2A1, HPS4, SGCD, CEBPA, GOLGA6L7, CKAP4, TNFAIP2, BMPR1A, GOT1, TMEM271, ITGA6, PCGF6, MGA, KAT6A, SH3TC2, CRACD, SIN3A, FANCD2, TUBB2A, NPHP3, IQSEC1, CLGN, TRDN, SRSF8, MMADHC, REC8, ADGRV1, ALMS1, OLIG1, DNAH6, AARS2, SLC6A1, PCSK5, CHST8, RAC3, CPEB2, SAMD1, AK9, NRXN1, JCAD, FANCG, MCC, CHD3, GOLGA2, PCDH15, SLC6A8, DNLZ, SPRN, FRMD4A, PER3, MAU2, MUC13, COQ4, MYT1, PEG3, TNRC6A, DNAH11, IL17RA, GIPC3, ARID1A, CTSA, KIF21A, SEC63, IL21R, SMARCAL1, TRMU, CHD9, B3GALT6, RBM28, CAMTA1, CPAP, NUTM2A, MMAA, TNNT2, EXOC7, CNGB1, FAM117B, PIBF1, MYD88, CDC42EP1, ATP2A2, C19orf33, MAGI2, CRLF1, ASXL1, PCDH12, APOB, C21orf58, CTDP1, VRK1, NUP62, ANKS6, DUS1L, HOXD13, SH3BP2, LEMD3, ARHGAP6, LCE4A, MPZ, KDM5B, BRD2, ORAI1, NRXN2, GRIN2B, NACAD, TBL1XR1, DMTF1, MSH2, FAM47A, NOP2, ZFHX3, AKAP1, PURA, RFXAP, SETD5, POLR3B, SMG7, THAP2, RBFOX1, COQ8B, GNPTG, KDSR, CTC1, SBDS, RAX2, MPRIP, SCN5A, CTBS, HOXA1, PRKD1, MEN1, OR8B12, SCN10A, MUC5AC, ACD, TTN, MMP24, ELAC2, POMC, USF3, ITGA7, EDA, KRT10, PCDHAC2, SLC9A1, KCNG4, KIF7, LRIG3, TICAM1, EIF2AK3, REV3L, OVGP1, INCENP, SERPINF1, NOM1, OPA1, KRT16, DNER, G6PC1, BRF1, PEX10, CAPN1, G6PC3, NFATC4, ERCC4, GXYLT1, SLC40A1, RARS1, MLC1, F12, MAK, COL4A3, ZRSR2, GLI2, BMP15, ATP6AP2, PRPH2, ACTN4, ELANE, USP24, SFI1, EFCAB5, COL3A1, ZNF384, RNF34, HSPA9, CD7, SLC52A2, IL1RN, XPA, PLIN4, SETSIP, TCOF1, TUBGCP6, SETD1B, AKAP3, CACNA1G, DDHD1, KRTAP5-9, SERAC1, TMEM67, MMAB, EIF4G1, BHLHA9, SURF1, ANKRD40, SEC24D, AGAP3, ARSA, AMN, FAAP20, TPP1, AKAP7, MUC3A, ZNF469, CERS3, KDM6A, FBN1, DCAF8L2, PHOX2B, SELENON, SYT15, KRT14, GATA2, C1QBP, GLMN, NCF2, PEX1, GOLGA6L10, ZNF99, MMACHC, PRDM12, RTTN, NPAT, TP53, JAGN1, RREB1, FLT4, PANX1, P4HB, AFF3, OTUD7A, SLC6A18, HBG2, GPR39, HNF1B, NONO, ATP6V1B2, ZNF444, UBR1, CTBP1, POLQ, BBS4, ZNF408, HBA2, HYDIN, SIX1, KCNJ2, MNX1, PRPF31, ZBTB10, MUTYH, LRRC43, HJV, POU3F2, ZNRF2, RNF213, PPM1E, USP9X, PLEKHG5, HOXA13, GLUL, PPT1, TCF3, KLHDC7B, AVP, RPTOR, FBN2, PTCHD1, COG5, NDRG1, SCARF1, TPO, TSC22D1, SYNE2, KANK1, HRC, NBPF3, TNNI2, CEMIP, LOC112267897, MLYCD, ARHGAP39, WASHC1, HDAC8, COL1A2, SCYGR2, SLC26A4, DACH1, TG, PIGC, CYB5R3, SLC35A2, MUC17, DHCR7, PPM1J, SLC25A15, CD40, NACC2, ATL1, AASS, ITPR1, SACK1D, FOXO3B, CHD2, ACTL6B, ADNP, CRYBG2, FA2H, SKOR2, PDX1, TXNDC15, PALLD, MMP9, CYP21A2, CASZ1, NECTIN1, SCN4A, MCM2, CELSR1, DNAH5, OFD1, GDF7, POU4F1, KCNQ3, ZNF503, RAB44, SLAIN1, TRPM2, GOLIM4, CYCS, MTM1, SLC25A46, RBPJL, CDAN1, KDM6B, PEPD, SIX5, HNRNPK, PDHA1, CASKIN1, BBS7, SLC37A4, DLX2, DKC1, PCSK1, BRCA2, PODXL, CDH1, GCM2, NUTM2D, PRG4, IYD, SLC16A2, GDF1, NDUFA10, SRD5A2, MAP3K4, KRTAP4-6, ARID3A, KITLG, HUWE1, COL9A3, FLNB, OR2A7, DYNC1H1, PTK2, CEP83, APC, TBR1, RLBP1, LARP7, STXBP2, AUTS2, CUL9, ARHGAP31, TAS2R43, LAG3, ATP8B3, ABCA3, FLT1, LAMA5, CCDC39, TREX1, HCN2, VAPB, TACC3, PRX, C20orf144, SOBP, KCNQ2, CEP162, PRDM2, OTULIN, TRNT1, MITF, RB1, ARHGEF18, MYO5B, POLR2A, SP9, RRAS, OCA2, MBD2, RAB3GAP2, SLC1A1, DMXL1, LHCGR, MARS1, TCF4, AFG2A, WFS1, VSIG10L2, UMOD, ZSWIM6, MEX3C, CLSTN2, PITPNM2, COL4A5, MKS1, DSG4, OXA1L, CHD4, PKD1, ABCA1, POLH, SDHD, LAMA2, IKBKG, TYK2, TUBGCP3, STK39, MAP3K5, PCARE, CDKN1C, ACADS, FGFR2, TUBB8, LRSAM1, GSE1, DCHS2, LRRC46, LONP1, CENPB, AGA, COL10A1, ASL, ANKLE1, BCL6B, SPRR1A, NAV1, TAS2R60, MTHFR, APRT, FMN2, NEB, SMARCA4, LMX1B, PTPN23, NUP42, IL2RB, PIK3R2, MBOAT7, TTC8, SREBF1, CNBD1, FOXC1, ATP2C2, FREM2, RRM2B, SOX1, OTOF, RAD21, PAK3, HOXD8, FIGLA, HRAS, KCNN3, PASD1, GALT, ATM, NANOS1, NACA, SON, BTD, ZMYND11, RPL35A, SLC34A3, CAVIN4, AGBL5, FBXO11, SKI, DSP, GLRX5, SCAPER, ALK, IRF5, EGLN1, SPG11, MSH3, GRIN1, DLGAP2, SPAST, KIT, WNK4, DSG2, RPGR, TGM1, FOXG1, REST, SMC3, HMBS, SCYGR7, HTT, RANBP9, CHRNE, SRRD, ANK2, BMPR1B, NUMBL, SMPD2, PSMC3IP, CNOT3, DGAT1, GOLGA6L1, DUSP28, AP5Z1, CLCN2, ALX4, COL5A1, FZD4, DRAM2, TEX55, IGFALS, SKIC2, POGZ, MAP2K2, FANCC, RADIL, EFNA3, MEIS2, PDE5A, NOTCH4, ANKRD26, TRERF1, ENG, HDGFL1, TBX22, ARMH2, NCR1, BPTF, EMD, TBK1, MCOLN1, DNM1, DSE, KANSL1, SHH, PCCB, CCM2L, ECEL1, POLD1, ACAN, HRCT1, AGO2, IDS, GATA6, OR7C1, EYA4, AMT, TRPV4, KRTAP4-5, BRPF1, NYNRIN, TGFB2, MAGEA4, RRAS2, HARS1, SYT15B, CDH23, NPM1, FLNA, MYO7A, PRMT7, SPTY2D1, SPG7, ZEB2, ATMIN, PHLDA1, MOCS1, POLRMT, SERPINC1, ASAH1, TGFBR2, BOD1L1, UGT1A1, DLX6, MYH8, AICDA, PLCH2, RHO, IQANK1, VHL, CLIC1, AGPAT2, TRAP1, WWC1, PSMB4, VSX2, EPHX2, COQ6, ATOH8, DENND5B, OGFR, NCOA6, DDX3X, MYLK, SYT1, E2F4, RAI1, SEZ6, DENND4B, HIBCH, LDLR, TBX1, RHOXF2, TANGO2, NEFH, ANLN, DDX11, CALD1, SMARCC2, CD70, KMT2A, LMOD1, AMELX, KCNQ4, NPHS1, HSPBP1, MESP2, NIPA1, HELLS, ENO3, PTEN, PRPF8, LZTR1, LURAP1L, SIX3, RYR1, OR5AU1, RNF125, TRAF3IP2, NR5A1, OGFRL1, GDF15, SCN3A, HADHB, CELSR2, ETFDH, RAD50, GJB1, CHD7, KCTD8, EVC2, CHM, CBL, KRTAP5-7, GOLGA6L22, PEX16, MYO15A, NPIPB5, CTNS, MUC4, TWIST2, ENAH, KLF4, POM121, CCDC137, EP400, ZWINT, TOGARAM2, KMT2D, ESX1, SCYGR8, GOSR2, ZNF300, ACTN2, NR2F1, EGF, MAST1, ABCC6, RAD51C, IFI27, RYK, ETFA, CCER1, YY1, CDKN2A, ASTN2, TNRC6B, TRPS1, ACADM, EGFR, PPP2CA, CAPN3, PDE6A, ADAM29, SPRR1B, SRRM2, TMEM184A
